Gene lists read by software from the paper's tables and supplementary files (Rummagene). Names were converted to human gene symbols, whatever the organism studied; row order is not kept.

Genes (249): AGER ALOX12 ALOX15 ALOX5 AREG ARG1 ATF2 BCL2L1 BCL6 BIRC2 BORCS8-MEF2B C1QA C1QB C1R C1S C2 C3 C3AR1 C4A C5 C6 C7 C8A C8B C9 CCL11 CCL13 CCL16 CCL17 CCL19 CCL2 CCL20 CCL21 CCL22 CCL23 CCL24 CCL3 CCL4 CCL5 CCL7 CCL8 CCR1 CCR2 CCR3 CCR4 CCR7 CD163 CD4 CD40 CD40LG CD55 CD86 CDC42 CEBPB CFB CFD CFL1 CREB1 CRP CSF1 CSF2 CSF3 CXCL1 CXCL10 CXCL2 CXCL3 CXCL5 CXCL6 CXCL8 CXCL9 CXCR1 CXCR2 CXCR4 CYSLTR1 CYSLTR2 DAXX DDIT3 DEFA1 ELK1 FASLG FLT1 FOS FXYD2 GNAQ GNAS GNB1 GNGT1 GRB2 HDAC4 HIF1A HLA-DRA HLA-DRB1 HMGB1 HMGB2 HMGN1 HRAS HSH2D HSPB1 HSPB2 IFI44 IFIT1 IFIT2 IFIT3 IFNA1 IFNB1 IFNG IL10 IL10RB IL11 IL12A IL12B IL13 IL15 IL17A IL18 IL18RAP IL1A IL1B IL1R1 IL1RAP IL1RN IL2 IL21 IL22 IL22RA2 IL23A IL23R IL3 IL4 IL5 IL6 IL6R IL7 IL9 IRF1 IRF3 IRF5 IRF7 ITGB2 JUN KEAP1 KNG1 LIMK1 LTA LTB LTB4R LTB4R2 LY96 MAFF MAFG MAFK MAP2K1 MAP2K4 MAP2K6 MAP3K1 MAP3K5 MAP3K7 MAP3K9 MAPK1 MAPK14 MAPK3 MAPK8 MAPKAPK2 MAPKAPK5 MASP1 MASP2 MAX MBL2 MEF2A MEF2C MEF2D MKNK1 MMP3 MMP9 MRC1 MX1 MX2 MYC MYD88 MYL2 NFATC3 NFE2L2 NFKB1 NLRP3 NOD1 NOD2 NOS2 NOX1 NR3C1 OAS2 OASL OXER1 PDGFA PIK3C2G PLA2G4A PLCB1 PPP1R12B PRKCA PRKCB PTGDR2 PTGER1 PTGER2 PTGER3 PTGER4 PTGFR PTGIR PTGS1 PTGS2 PTK2 RAC1 RAF1 RAPGEF2 RELA RELB RHOA RIPK1 RIPK2 ROCK2 RPS6KA5 SHC1 SMAD7 STAT1 STAT2 STAT3 TBXA2R TCF4 TGFB1 TGFB2 TGFB3 TGFBR1 TLR1 TLR2 TLR3 TLR4 TLR5 TLR6 TLR7 TLR8 TLR9 TNF TNFAIP3 TNFSF14 TOLLIP TRADD TRAF2 TREM2 TSLP TWIST2 TYROBP
Column: Data_Sheet_1.xlsx-Fig_7A-Unnamed_1; Data_Sheet_1.xlsx-Fig_7B-Unnamed_1
Caption: of the 249 genes detectable by the Inflammation Panel (>two-fold induction) (Figures 7A,C and **Supplementary Table S1**)  Click here for additional data file

Paper: PMC7479825
